Paper: PMC3351834
Gene lists read by software from the paper's tables and supplementary files (Rummagene). Names were converted to human gene symbols, whatever the organism studied; row order is not kept.

Column: v1.xml-Table_1-Gene
Genes (40): ADAM12 ANKRD1 C3 CCDC80 CDH2 CGB5 CGB8 COL1A1 CX3CL1 CXCL2 CYP1B1 EDN2 FOS FXYD2 GDF6 ID1 IGFBP3 IL11 ITGB8 JAG1 KRT7 LRRN4 LTB NKAIN4 NPR1 ODAPH PLAU PMEPA1 PRODH PTGDS SEMA5B SERPINA1 SERPINE1 SLCO2A1 SLCO4A1 SOD2 TAGLN TGFBI TNFSF10 TPCN1
